Paper: PMC3219713
Gene lists read by software from the paper's tables and supplementary files (Rummagene). Names were converted to human gene symbols, whatever the organism studied; row order is not kept.

Column: ppat.1002375.s008.pdf-0-basic_FGF
Caption: pattern of a defined panel of cytokines, chemokines and growth factors (n = 15, **Table S1**)  Synopsis of cytokine/chemokine/growth factor release by IFNγ macrophages. (PDF)  Click here for additional data file
Genes (9): CCL7, CCL2, IL5, IL4, CCL5, IL2, TNF, IL7, IL6
